Paper: PMC8450516
Gene lists read by software from the paper's tables and supplementary files (Rummagene). Names were converted to human gene symbols, whatever the organism studied; row order is not kept.

Column: Table_1.docx-0-Gene
Caption: the H3K27ac locations narrowed down the candidates to 16 variants with potential regulatory functions. **Supplementary Table S1**  Click here for additional data file
Genes (10): IL40, BPTF, C17orf58, KPNA2, DCBLD1, XXYLT1, TP63, ACVR1B, SYNGR2, RIF1
